Source: Rummagene, which extracts columns of genes from supplementary tables. Genes are given as human symbols even where the study used another organism, and not in the table's order.

Genes (6): ATP5PD, GAPDH, NDUFA9, SDHA, UQCRC2, VDAC1
Column: fnagi-14-1058665.nxml--Primary_antibody
Caption: and IL-6 expression was found, as well as among IL-6, TP53, and ATF3 transcripts (**Table 3**)  Pearson correlation analysis among mRNA levels of tested genes in frontal cortex from 10 Alzheimer’s disease (AD) and 5 non-demented old subjects (NDO)GDF15IL-6TP53ATF3ATF4DDIT3

Paper: PMC9869280
